Source: Rummagene, which extracts columns of genes from supplementary tables. Genes are given as human symbols even where the study used another organism, and not in the table's order.

Genes (887): ABCA13, ABCB1, ABCC8, ABCD1, ABCE1, ABR, ACAP3, ACE, ACR, ACSL4, ACSM3, ACTN1, ADCY7, ADCY8, ADCYAP1, ADCYAP1R1, ADD1, ADD2, ADIG, ADIPOQ, ADIPOR1, ADM, ADRB3, AGER, AGO2, AIF1, AKT2, ALAS2, ALCAM, ALDH1A2, ALK, ALKAL1, ALOX12, ALOX15, AMFR, AMOT, AMPD2, ANGPT1, ANGPT4, ANK1, ANKRD33, ANKRD53, ANO1, AP1AR, AP2A2, AP2B1, APCDD1, APLF, APLNR, APOA1, APOE, APOH, APRT, AQP1, AREG, ARHGAP4, ARHGAP8, ARHGEF2, ARRB1, ASB7, ASPA, ASPDH, ATG14, ATP1A2, ATP1B1, ATP2A1, ATP5IF1, ATP5PO, ATP6V0A2, ATR, AURKA, AXIN2, B2M, BAAT, BAG5, BAIAP3, BARD1, BAX, BBS12, BBS2, BBX, BCAP29, BCKDHB, BCL2, BCL2L1, BCL2L12, BDKRB1, BDNF, BIRC3, BLK, BMAL1, BMP2, BMP4, BMPR2, BNIP2, BPHL, BRD4, BTC, BTG2, C1QC, C1QTNF5, C9, CACNA1D, CACNA1G, CACNA2D1, CACNA2D3, CACNG5, CALM2, CALM3, CARMIL2, CASP3, CATSPERG, CAV1, CBFA2T2, CBL, CBR4, CCL11, CCL18, CCL2, CCL21, CCL23, CCL5, CCL8, CCN3, CCNY, CCR1, CCR2, CCR7, CD1A, CD244, CD274, CD28, CD36, CD47, CD59, CD74, CDC14B, CDC20, CDC50A, CDK5R1, CDK5RAP1, CDK7, CEACAM1, CELSR3, CENPM, CENPW, CEP63, CFAP418, CFAP69, CFD, CHI3L1, CHM, CHMP1A, CHMP6, CHN2, CLCN3, CLDN3, CLK2, CLN8, CLPTM1, CLSTN2, CMA1, CNN2, CNOT12, CNOT6, CNPY4, CNTN1, COL1A1, COL1A2, COL6A1, COQ10A, COX6B1, COX8A, CPAMD8, CPNE3, CPSF3, CREB3L1, CREB3L2, CREB3L3, CRLF1, CRLS1, CRX, CRYGA, CSF1, CSF2, CSK, CSNK1A1, CSNK1D, CSRNP3, CST9L, CTDSPL2, CTLA4, CTNNB1, CTPS2, CUL4A, CX3CR1, CXCL12, CYBB, CYP1B1, CYP26C1, CYP2B6, CYP2C8, CYP7B1, DAZL, DBH, DCN, DCTN3, DDX39B, DDX3X, DDX41, DDX56, DDX6, DEFB104A, DEFB130A, DGKQ, DHCR24, DHFR, DHX36, DISC1, DKC1, DMAC2L, DMD, DMTN, DNAAF1, DNAAF19, DNAJC30, DNTT, DOCK2, DOCK4, DPEP1, DRD2, DRD3, DROSHA, DSC1, DUSP1, DUSP22, DVL2, DYRK1A, E2F4, EDEM2, EFEMP1, EFNB2, EGF, EGFR, EIF2AK4, EIF5A2, ELAVL1, EOMES, EPB41L3, EPGN, EPHA2, EPHA4, EPHB4, EPO, EPPIN, EPRS1, ERI1, ERP44, ETS1, ETV1, EVL, EVPL, EXOSC3, EXOSC6, F2RL1, FAM3B, FAM53B, FAM9A, FASN, FBXO22, FBXW11, FCER1G, FER, FEZF1, FEZF2, FFAR2, FGF13, FGF9, FGFR1, FGFR3, FKBP1B, FKBP4, FMN1, FMR1, FOLR1, FOLR2, FOXC2, FOXJ1, FOXJ2, FOXM1, FOXO3, FPR2, FSTL4, FUT8, FYB1, FZD1, FZD7, GAL3ST1, GALT, GATA1, GATA3, GATA6, GCDH, GCLC, GDNF, GFI1, GHRH, GHRL, GJA5, GJD2, GLI3, GLO1, GMPR2, GNAQ, GNG4, GOLGB1, GOPC, GPER1, GPR6, GPR65, GPRASP3, GPX1, GPX4, GREM1, GRIN2B, GSPT2, GSTO2, H1-5, H2AC1, H2BC13, H3C4, H3C7, H4C6, H4C8, HACD4, HACL1, HADH, HAMP, HAND1, HAP1, HCLS1, HDAC3, HES1, HES4, HIRA, HLA-DPA1, HLA-F, HLX, HMGA2, HMGB1, HMGB3, HNF4A, HNF4G, HNRNPC, HOMER2, HOOK3, HOXA10, HOXA9, HSD3B2, HSPA5, HSPB1, HSPD1, HTR1B, HTR1F, HTT, ID3, IFT56, IGF2, IGSF8, IKBKB, IL10, IL18, IL1A, IL6, INHBB, INPP5D, INPP5E, INS, IRAK1, IRX2, ISLR2, ISM1, ITGA11, ITGA3, ITGB1, ITGB3, ITPKB, ITPR1, IVL, JAK2, JMY, KARS1, KCNC1, KCNE1, KCNH2, KCNMB1, KDM1A, KDM4D, KDM5D, KDM6B, KIF13B, KIF15, KIF1B, KLF10, KLF14, KLF4, KLRK1, KMT2A, KRAS, KRT1, KRT79, KRT85, KRTAP6-2, LAG3, LARP1, LARS1, LATS2, LBH, LCK, LCLAT1, LGALS3, LGR4, LIG4, LIPM, LLPH, LPAR1, LRP1, LRRC14, LSS, LUZP1, MACF1, MACROH2A1, MAFA, MAGEL2, MALSU1, MAP1A, MAP2K5, MAP3K1, MAP3K12, MAP3K3, MAP4K4, MAP6, MAPK1, MAPK14, MAPK15, MAPK3, MAST2, MAT1A, MAX, MBTPS1, MCTP2, MCUB, MDM2, MECP2, MED1, MELTF, MESP1, MET, METTL22, MFRP, MFSD2A, MFSD8, MGST2, MID2, MIP, MLLT1, MMACHC, MMP14, MMP7, MOS, MOV10, MPC1, MRGBP, MRPS27, MRPS30, MTHFD1, MTOR, MTSS1, MUC2, MUL1, MYBPC3, MYH10, MYH13, MYOC, MYRIP, NABP2, NAPA, NCOA4, NDRG4, NDUFB5, NEDD4, NEFL, NEURL1, NFATC2, NFATC4, NFKB1, NFKBIL1, NGFR, NIN, NKX3-1, NLRP12, NMT2, NOA1, NOD2, NOL11, NOLC1, NOP53, NOS1AP, NOS2, NOX1, NPAS4, NPEPPS, NPM1, NR1H2, NR2E1, NR4A2, NRXN1, NSF, NSFL1C, NSMF, NSUN2, NUP107, NUP210L, NUP42, NUP58, OAT, OR2B6, OR2T4, OR4S1, OR5T2, OR7D4, OR9I1, ORMDL2, OSM, OSR1, OSTN, P2RY6, PABPC1L, PAF1, PAK1, PAK1IP1, PAK5, PALLD, PARK7, PARVA, PAX7, PBX1, PDCD11, PDE2A, PDE3A, PDGFA, PDGFB, PDGFRB, PDK4, PEA15, PELP1, PENK, PFKL, PGLYRP2, PHB1, PHB2, PHLDB1, PHOX2B, PHPT1, PHYH, PIEZO2, PIK3C2B, PIK3CB, PIK3CD, PIK3R1, PIK3R2, PIK3R6, PIN1, PITPNM2, PKD1, PKN2, PLA2G10, PLA2G3, PLA2R1, PLCG1, PLK1, PLXNA4, PLXNB2, PNKP, POLB, POLM, POU4F1, POU4F2, PPARA, PPARD, PPFIA2, PPID, PPIP5K2, PPM1B, PPP1R14B, PPP1R3C, PPP2CB, PPP3R1, PPP4R4, PRDX2, PRKCE, PRKCG, PRKCI, PRMT2, PRMT8, PRNP, PSEN1, PSENEN, PSG5, PSMA2, PSMA7, PSMA8, PSMB11, PSMB2, PSMB6, PSMB7, PSMC6, PSMD12, PSMD13, PSMD4, PSMD7, PSME4, PTEN, PTGIS, PTGS2, PTK2, PTK2B, PTPN11, PTPN6, PTPRC, PTPRZ1, PYCR3, QDPR, R3HDML, RAB11FIP5, RAB1A, RAB23, RAB7B, RAB8B, RAC1, RAC3, RAD17, RAD9B, RANBP3L, RANGRF, RAP1A, RARA, RARB, RASSF2, RBFOX2, RBX1, RCC1, RCC2, RD3, RECQL5, RELB, REM1, REST, RFNG, RFX3, RGCC, RGN, RHOA, RHOD, RHOU, RHOXF1, RIN1, RIPK2, RNF186, RP1L1, RPL11, RPL36A, RPS13, RPS17, RPS27A, RPS27L, RPS3, RRP1B, SAA1, SALL1, SASH3, SC5D, SCD, SCN2A, SCRIB, SDCBP, SDE2, SDF4, SDHB, SEC16A, SEMA3G, SEMA4C, SERPINE1, SFRP1, SFRP2, SH3BP1, SHANK2, SHISA6, SHISA7, SIRT4, SIRT7, SKOR2, SLA2, SLC10A1, SLC12A8, SLC13A3, SLC16A8, SLC25A12, SLC26A5, SLC27A1, SLC39A12, SLC39A3, SLC44A4, SLC51B, SLC60A2, SLFN11, SLIT1, SLIT2, SLITRK6, SLX4, SMAD4, SMAD7, SMO, SMOC1, SMPD1, SNAPIN, SNCA, SNU13, SNW1, SNX33, SOCS5, SOST, SOX1, SOX11, SPATA25, SPCS2, SPIDR, SPO11, SPOCK1, SPRED2, SPTA1, SPTBN4, SPTSSA, SRC, SREBF1, SREBF2, SRF, SRPK3, SRSF11, SS18L2, ST8SIA6, STAC3, STARD4, STC2, STING1, STK11, STK38, STRA8, STRAP, STT3B, STX11, STX3, STYX, SUFU, SUMO2, SUPT6H, SV2A, SYCE3, SYNPO2, SYT11, SYT7, TACSTD2, TAF1, TAF1L, TAOK2, TAS2R39, TBX5, TCAF2, TEAD1, TENM4, TERF2IP, TESC, TFDP1, TFIP11, TFPI, TGFA, TGFB3, TGFBR2, TH, THBS4, THOC2, THUMPD2, TIAM2, TIMELESS, TIMM13, TIPE2, TLE5, TLR2, TMEM14C, TMEM150C, TMPRSS2, TMPRSS6, TMSB15B, TMSB4X, TMTC3, TNF, TNFAIP3, TNFRSF14, TNFRSF8, TNFSF13, TNFSF15, TNNT2, TNNT3, TOGARAM1, TOMM70, TOR1A, TP53, TP63, TPR, TPX2, TRIAP1, TRIB3, TRIL, TRPA1, TRPV1, TRPV4, TRRAP, TSC1, TSEN34, TSG101, TSLIG1, TTR, TUBB, TWF1, TWIST2, TXNL4A, UBASH3B, UBE2B, UBE2D3, UBE2J1, UBE2K, UBE2N, UBE2U, UBXN4, UCHL5, UFSP2, UGDH, UPP2, USP18, USP33, USP43, USP44, USP9X, VAPA, VDAC2, VDAC3, VDR, VEGFA, VEPH1, VILL, VPS35, VPS37C, VPS4A, WAS, WDR19, WDR81, WFS1, WNK1, WNT1, WNT10B, WNT16, WNT4, XCL1, XKR6, XRCC5, YOD1, YWHAE, ZBTB7B, ZC3H12A, ZC3H8, ZFP36L1, ZFP57, ZNF418, ZNF449, ZNF683, ZNRF3, ZP3
Column: bt-30-1-98-supple2.xlsx-GO_BP-Unnamed_142

Genes (865): ABAT, ABL1, ABRA, ACACB, ACAT1, ACER2, ACIN1, ACOD1, ACSL5, ACSM3, ACVR1C, ADD3, ADGRF1, ADRA1A, ADRA2A, AFMID, AHI1, AIFM1, AJAP1, AKAP13, AKAP8L, AKR1C8, AKT1, ALDH1A2, ALK, ALKBH7, AMOTL1, AMPD3, ANGPTL8, ANK2, ANK3, ANKLE1, ANKRD2, ANKRD33, ANO3, ANXA5, ANXA8, APOA1, APOC1, AQP1, AQP11, ARAP2, ARC, ARHGAP18, ARHGAP26, ARHGAP35, ARHGAP44, ARHGEF10L, ARID1A, ARL6, ARL8A, ASB8, ASGR1, ATF2, ATP1A1, ATP1B1, ATP1B2, ATP2C1, ATP5PF, ATRN, BAD, BAG3, BANP, BARHL1, BBS1, BBS12, BBS2, BBS4, BBS9, BCL10, BCL2, BCL2L1, BCL6, BECN1, BEST1, BGN, BID, BIK, BIRC2, BLOC1S3, BMP4, BMP5, BMPR1A, BRAF, BRCA1, BRCA2, BRSK1, BRSK2, BST2, BTRC, C1QTNF12, C1R, CA14, CACNA1E, CACNA2D2, CACNB2, CACNB3, CACNG4, CALM1, CALM3, CALR, CAMSAP1, CAPZA3, CASP8AP2, CATSPER1, CBL, CBLC, CCDC125, CCL1, CCL11, CCL19, CCL2, CCL24, CCL5, CCN1, CCND1, CCR1, CD1B, CD300A, CD34, CD40, CD74, CD84, CD9, CDC14A, CDC42EP4, CDCA5, CDK1, CDK5R2, CDK5RAP3, CDON, CDY2B, CELA1, CEP63, CEP70, CFAP298, CFHR5, CHRNA7, CHRNB2, CKM, CLCF1, CLCN4, CLDN18, CLEC4C, CLK2, CLU, CNOT1, CNOT3, CNOT7, COCH, COL3A1, COX10, COX6C, CPNE1, CPS1, CRADD, CRYAB, CRYGB, CRYZL2P-SEC16B, CSF1R, CSF2, CSF3, CSNK1A1, CSNK1D, CSNK1E, CST9, CTNNA1, CTNNA3, CTNNB1, CTR9, CUL3, CUL4A, CUL9, CUX2, CX3CL1, CXCR3, CYBB, CYC1, CYCS, CYLD, CYP24A1, CYP27B1, CYP2A6, CYP2C19, CYP2C9, CYP4F2, DAB2IP, DACT3, DAP, DAXX, DCLK2, DCN, DCST1, DDB1, DDC, DDIT3, DDX25, DGKI, DGKZ, DHFR, DHODH, DICER1, DKK1, DLG1, DNAAF4, DNAI4, DNAJB1, DNAJC25, DNM1, DNM2, DPPA3, DPYSL3, DRD3, DRD4, DSC2, DUSP2, DVL3, EDN3, EDNRB, EGF, EGFR, EID2, EIF2AK2, EIF4A3, ELANE, ELF3, ELK1, ELMO1, ENO1, ENPP1, ENY2, EPB41L5, EPCAM, EPHA1, EPHA2, EPHA7, ERBB2, ERCC6, ERGIC1, ETV3, EXO1, EXT1, EZH2, F2, F2RL1, F2RL3, F3, FAM107A, FAM20C, FAM9B, FANCB, FASN, FBLL1, FBXL7, FBXO45, FBXO5, FBXO7, FBXO8, FCGR2B, FES, FGD2, FGF13, FGFR1, FGFR2, FGFR3, FHOD3, FIBP, FKBP1B, FLNA, FLRT3, FMN1, FOXC1, FOXN1, FOXO1, FXN, FYN, FZD5, FZD6, FZD9, G6PC1, GABARAPL1, GADD45B, GAL, GANC, GAS6, GATA4, GBA1, GCSH, GDF5, GEMIN5, GFRA4, GGCT, GHRHR, GIT1, GJA1, GLI3, GLP1R, GNA11, GNAS, GNAT1, GOLGA4, GOLGA5, GPAM, GPC3, GPR143, GPR35, GPX5, GRAMD2A, GRB2, GREM1, GRIN1, GSKIP, H1-10, H2BC15, H2BC17, H3C3, H4C12, H4C2, HBP1, HCFC1, HCK, HCN1, HDAC1, HDAC9, HEG1, HES3, HEY2, HIF1A, HLA-DPB1, HMGA2, HMGB1, HMGB2, HMGCR, HNMT, HNRNPR, HNRNPU, HOMER1, HOMER2, HOXA11, HOXB3, HPX, HSP90AA1, HSP90B1, HTR2A, HVCN1, HYAL2, HYCC1, IAPP, ICAM1, ICOSLG, ID1, IDNK, IDO1, IFNG, IFRD1, IFT140, IGF1, IGFBP1, IGFBP2, IGL, IL10, IL1B, IL2, IL21, IL23A, IL27, IL33R, IL6, IL6R, INPP5F, INPP5K, INS, INSR, IPPK, IRF1, IRS2, ITGA3, ITGB4, ITIH1, ITPKA, ITSN2, JAG1, JAG2, JAK2, JPH2, JUP, KANK1, KARS1, KAT8, KCNC2, KCNE2, KCNG2, KCNJ2, KDM1B, KDM3A, KDM4A, KDM6B, KDR, KIF18A, KIF20B, KLF2, KLKB1, KNL1, KRT14, KRT25, KRT86, KRTAP6-3, L1CAM, LAG3, LAMP3, LCK, LCN12, LCN2, LDHA, LDLR, LEF1, LEP, LGALS9, LGMN, LGR4, LIMA1, LPAR3, LPL, LRIG1, LRRC32, LRRFIP1, LSM11, LTA, LYPD6, MACROD1, MAD2L1, MAFG, MAGEL2, MAGI2, MAP1S, MAP2K5, MAP3K3, MAP3K4, MAP4K5, MAPK1, MAPK14, MAPK3, MAPK8, MAPK8IP1, MAPT, MARK1, MAS1, MAT2B, MBOAT7, MCMBP, MDM2, MEIS2, METTL25B, MFN2, MGAT3, MGME1, MGST3, MICU2, MIF, MITF, MLLT6, MMP12, MMP16, MMRN1, MMRN2, MORC1, MOSPD2, MOXD1, MRAS, MRE11, MRPL23, MSH6, MT3, MTMR3, MTOR, MUC15, MUC3A, MVP, MX1, MYADM, MYC, MYD88, MYF5, MYH6, MZT1, NAPRT, NAXD, NCKAP1L, NCOA1, NCOA3, NDUFB6, NELFE, NEURL1, NEUROD2, NEUROD4, NF2, NFASC, NFKB1, NFYA, NGLY1, NHLH2, NIN, NINL, NKX3-1, NKX6-1, NLGN4Y, NLRP10, NLRP6, NLRX1, NME1, NME5, NOD2, NONO, NOP2, NOS3, NOTCH1, NPHS1, NPPA, NQO1, NR1D1, NR2F6, NRBP2, NRP2, NRXN2, NTHL1, NTN1, NUMBL, NUP50, NUP54, NUP88, NUSAP1, OAZ1, OPCML, OR1J4, OR2T11, OR51F1, OR56A4, OR6T1, OR7G1, OR9Q1, ORC6, OXCT1, PABIR1, PACSIN1, PAK3, PARK7, PARP9, PAX8, PCDHGC5, PCNA, PDCD1, PDE3A, PDE6C, PDE9A, PDGFB, PDGFRB, PDK2, PDP2, PDPK1, PDSS2, PELI3, PER2, PGLYRP3, PHB2, PHF10, PHF23, PI4KA, PIGG, PIK3AP1, PIK3C3, PIK3CA, PIK3CD, PIK3CG, PIK3R1, PIK3R2, PIKFYVE, PIN1, PINK1, PKD2, PKDCC, PLCG1, PLCG2, PLEKHA4, PLXNA3, PLXND1, POLD1, POMZP3, POR, POU2F2, POU4F2, PPA2, PPARA, PPARD, PPARG, PPARGC1A, PPFIA1, PPP1R15B, PPP1R3D, PPP1R9A, PPP3CA, PRAG1, PRELID1, PREX1, PRICKLE2, PRKACA, PRKCB, PRKCE, PRKCQ, PRKD1, PRKN, PRMT1, PRMT6, PROK2, PRPF6, PSEN1, PSG6, PSMA3, PSMB1, PSMB3, PSMB7, PSMB8, PSMC1, PSMD10, PSMD13, PSMD8, PSME1, PTCH2, PTEN, PTGER4, PTGS1, PTK2B, PTK7, PTPN11, PTPN13, PTPRC, PUM2, PYCARD, RAB26, RAB38, RAB3GAP1, RABGAP1, RAC2, RAD21, RAF1, RAN, RAP1GAP2, RARG, RASAL1, RASIP1, RB1, RBM22, RBPJ, RBPJL, RELN, RER1, RET, RFT1, RGCC, RGR, RHEB, RICTOR, RIDA, RILPL2, RIMS2, RIOK2, RND2, RNF138, RNF14, RNF168, RNF207, RNF31, ROBO1, ROBO3, ROCK2, RPL23, RPL26, RPLP0, RPS14, RPS18, RPS27A, RPS28, RPTOR, RRAGD, RSPO3, RTN4, RUNX1, S1PR1, SCD, SCN2B, SCN3B, SCRIB, SDC1, SDCBP, SDF2, SDHC, SEC16A, SELE, SELENOK, SELENOS, SEMA3G, SENP2, SERPINB2, SESN2, SESN3, SESTD1, SFRP1, SFXN1, SHISA9, SIN3A, SIRT1, SLC15A4, SLC20A2, SLC22A12, SLC24A4, SLC25A27, SLC25A3, SLC25A33, SLC26A6, SLC26A7, SLC27A1, SLC2A1, SLC32A1, SLC36A1, SLC45A3, SLC9A7, SLC9B2, SLIT2, SMPD2, SMS, SMURF1, SNAP23, SNCA, SNX18, SOCS4, SOD1, SOD2, SOHLH2, SOX4, SOX9, SPAG9, SPHK2, SPP1, SPTLC2, SRD5A1, SRGN, SRSF1, SSC5D, SSTR1, STAB1, STAC3, STAT5B, STIMATE, STK3, STMN3, STOM, STX4, SUGT1, SULF1, SUPT6H, SWAP70, SYCP1, SYS1, SYT2, SYT4, TAB3, TAF5, TAL1, TAS2R40, TBC1D16, TBC1D20, TBX3, TCF7L2, TEAD4, TFDP2, TFIP11, TGFB1, TGFBR1, TGFBR2, THOC1, TIMM10, TIMP1, TIPE2, TLR2, TMEM170A, TMEM79, TMPRSS6, TNF, TNFRSF14, TNFRSF1A, TNFRSF1B, TNFRSF6B, TNNT3, TNRC6B, TOP2A, TOX, TP53BP2, TP53INP2, TPM1, TRAK2, TREM2, TRIL, TRIM33, TRIM46, TSC2, TSLIG2, TSPAN12, TSPAN13, TUBB8, TXNRD1, UBE2D3, UBE2V1, UCHL5, UCMA, UCN, UCP1, UFC1, ULK4, UNC13D, UNC5B, UNC5D, UPK1A, UQCC2, URM1, USP33, USP34, VAMP7, VASH1, VASP, VAV1, VCP, VDAC3, VDR, VEGFC, VIT, VMA12, VPS4B, VPS54, VWA1, WBP2, WDR74, WDR81, WDTC1, WHAMM, WNT1, WNT10B, WNT5A, WT1, WWOX, XPO5, XXYLT1, YTHDF2, YWHAE, YWHAG, ZAN, ZBP1, ZC3H10, ZC3H11A, ZDHHC21, ZDHHC4, ZDHHC8, ZFYVE27, ZNF296, ZNF354B, ZNF365, ZNF417
Column: bt-30-1-98-supple2.xlsx-GO_BP-Unnamed_143

Genes (871): AAK1, AAR2, ABCE1, ABL1, ACAD8, ACADL, ACAT2, ACER1, ACHE, ACP4, ACTG1, ACTN3, ACVR1, ACVR2B, ADAM19, ADAMTS9, ADD3, ADGRV1, ADH7, ADIPOQ, ADORA1, ADRA1A, ADRM1, AGPAT3, AGT, AIRE, AK1, AKAP8L, AKT1, ALAD, ALCAM, ALDH1A3, ALDH3B1, ALDH6A1, ALOX12B, AMD1, ANK3, ANKH, ANO1, AP2A1, APBB1, APC, APEX1, APOE, APP, AQP2, ARAP1, ARF1, ARF6, ARG1, ARHGEF15, ARV1, ARX, ASB9, ASNS, ASPH, ATP11C, ATP1A2, ATP1B3, ATP2A2, ATP6V1E1, ATP8A2, ATRX, AURKA, AUTS2, B2M, B9D2, BARHL2, BBS2, BBS4, BCAR3, BCL2, BCO1, BECN1, BHLHA15, BHMT, BIRC7, BLOC1S2, BMP1, BMP7, BMPR1B, BMPR2, BPNT2, BRDT, BRIP1, BTG1, C1S, C2CD2L, CA2, CACNA1I, CACNA1S, CACNA2D4, CACNG5, CAMK2D, CARMIL1, CARS2, CARTPT, CASQ1, CATSPER2, CATSPER3, CBFB, CCL13, CCL2, CCL20, CCL25, CCL28, CCL5, CCN2, CCND1, CCR2, CCR3, CD19, CD1C, CD209, CD274, CD36, CD81, CDC42, CDH24, CDK5RAP3, CDKL3, CDKL5, CEACAM1, CELSR1, CENPO, CENPX, CEP131, CEP20, CHD7, CHP1, CHRNB2, CHRNB4, CKS1B, CLCN5, CLEC12A, CLIC1, CLIC5, CLN3, CLP1, CLTC, CLU, CNDP2, CNOT4, CNR1, CNTN2, COBL, COCH, COG6, COL16A1, COL5A1, COL9A3, COPB1, COQ3, COX11, COX7A1, COXFA4L3, CPEB3, CPSF2, CPT1A, CRABP2, CREBBP, CREBRF, CRELD1, CRYBA1, CRYGC, CSF2, CSF2RB, CSF3, CSK, CSNK1D, CSNK1E, CSNK2A2, CSRP3, CTNNB1, CTNNBIP1, CTRC, CTU2, CXCL10, CXCL12, CXCL9, CYFIP1, CYP1A2, CYP26A1, CYP2C18, CYP2C8, CYP4F2, DACT1, DACT2, DAGLB, DAPK1, DAPL1, DAPP1, DAXX, DCN, DDB1, DDB2, DDIAS, DDRGK1, DDX1, DDX20, DDX3X, DEGS1, DGKE, DHPS, DHX36, DIABLO, DIMT1, DLG2, DLX1, DMBT1, DNAJA4, DOK6, DPH3, DPP4, DPP6, DRD1, DRD4, DSC3, DSCAM, DSG4, DSN1, DUSP3, DYNC1H1, DYNC1LI1, DYNLT2B, E2F1, ECD, EFL1, EFNA1, EGF, EGFR, EGR2, EIF2S1, EIF4A1, EIF4A3, EIF4G1, ELF1, ELF5, ELK3, ELOVL4, EME2, ENPP1, ENPP4, EOMES, EPHA1, EPHA3, EPHA8, EPM2AIP1, EPS8L3, ERAP2, ERBB3, EREG, ERF, ERLEC1, ERO1A, ESPL1, ESR1, EZR, F12, F2R, F2RL1, F7, FAF2, FAM162A, FAM3B, FAM9C, FAT1, FAT4, FBH1, FBP2, FBXL19, FBXO7, FCGR2B, FCN2, FGA, FGF21, FGFBP1, FGFR1, FGFR2, FGFR4, FLCN, FLNA, FLOT2, FLRT2, FLT3LG, FMR1, FN1, FOXE3, FOXO1, FOXP3, FPR1, FPR2, FSCN3, FUS, FUZ, FXR2, FYB1, FYN, FZD2, FZD9, G6PD, GADD45G, GAPDH, GAPT, GATA2, GBA1, GBA3, GBP5, GBX2, GCSAM, GDF6, GDI1, GGCX, GHRL, GHSR, GIP, GIT1, GJA5, GJC2, GNAI1, GNAS, GNAT2, GNMT, GOT1, GPAM, GPR171, GPR27, GPR37L1, GPX7, GRHL3, GRIK5, GRIN2A, GRIPAP1, GRK2, GRM5, GSK3A, GSN, H2BC14, H2BC21, H3C6, H4C11, H4C5, H4C9, HAPLN2, HDAC10, HDAC2, HDAC7, HELB, HLA-E, HLX, HMBOX1, HNRNPM, HNRNPU, HOXA5, HOXB1, HOXB9, HOXD9, HPS4, HRAS, HRC, HSD17B3, HSP90AB1, HTR2B, HTR3A, HTRA2, HUS1B, ICAM1, ID1, ID2, IDE, IDH1, IER3, IFI16, IFI6, IFNL1, IFT74, IGF1, IGF2, IGFBP3, IGLL1, IHH, IL17RB, IL23A, IL23R, IL27, IL2RA, IL34, IL6, IL6ST, ILK, ING5, INHBB, INPP5K, INSM1, IRF4, ISG15, ITGB2, ITGB5, ITIH2, JAM3, JARID2, JKAMP, JUP, KANK1, KCNB1, KCNC3, KCNG1, KCNJ10, KCNJ3, KCNMB3, KCTD6, KDM2B, KIF20B, KIF25, KIF3A, KIFAP3, KIT, KLF13, KLHL22, KRT1, KRT16, KRT39, KRTAP19-2, KTN1, LACRT, LCA5, LCK, LDB1, LDLR, LEP, LFNG, LGALS1, LIF, LIMD1, LIPM, LMO1, LMO3, LMOD2, LOXL3, LPAR1, LRRC26, LRRC7, LRWD1, LSM10, LTA4H, MACROH2A1, MAD2L1, MAG, MALRD1, MALT1, MAN2A1, MAOB, MAP2K4, MAP2K7, MAP3K1, MAP3K13, MAP3K4, MAP3K5, MAP3K6, MAP4K1, MAPK11, MAPK15, MAPK8, MAPK9, MARK3, MBL2, MCF2, MDK, MEGF10, METAP1, METTL16, MGAT4D, MICU3, MIEF2, MKS1, MLYCD, MMD, MMD2, MMP14, MNAT1, MPO, MRNIP, MRPL12, MRPS16, MSN, MSTN, MTCL1, MTDH, MTOR, MUC4, MYB, MYBBP1A, MYD88, MYH14, MYH7, MYO7A, MYOZ1, NAE1, NAPA, NAV1, NCAM1, NCF1, NCK1, NCK2, NCKAP1L, NCOA6, NDEL1, NDRG4, NDST1, NDUFA11, NDUFB7, NEGR1, NF1, NFKBIL1, NFYB, NHERF1, NKD1, NKX2-6, NLGN4X, NME2, NNAT, NODAL, NOG, NONO, NOS1, NOTCH3, NPHP1, NPHP3, NPPA, NPTXR, NQO1, NRAS, NRP1, NUP37, NUP42, NUP62, NUP98, NUS1, OAZ2, OR10J5, OR1M1, OR2M4, OR56A1, OR9Q2, ORC3, OSMR, OTUD7A, OVGP1, P2RX1, P2RY1, PABPN1, PAF1, PAGR1, PAK2, PANX3, PARK7, PARP11, PCDH17, PCDHGC4, PCMT1, PDE3B, PDGFRB, PDILT, PDK4, PDP1, PDPK1, PDX1, PENK, PEX13, PGM2, PI4KB, PIAS4, PICK1, PIDD1, PIH1D1, PIK3CA, PIK3CG, PIK3IP1, PIK3R1, PIN1, PINK1, PINX1, PIP4K2B, PIRT, PISD, PIWIL1, PIWIL2, PJA2, PKDCC, PKIB, PLA2G4A, PLAGL1, PLCD4, PLCG2, PLEKHG6, PLK1, PLK3, PLXNB2, PML, PNLDC1, PNP, POFUT1, POLD2, POLR3K, POM121, POM121L2, PPARD, PPARG, PPFIA3, PPP3CB, PPT2, PRICKLE1, PRKAA1, PRKCD, PRKCG, PRKCZ, PRKG2, PRKN, PRL, PRNP, PROK1, PROM2, PROX1, PSG7, PSMA4, PSMA8, PSMB11, PSMB2, PSMB4, PSMB8, PSMB9, PSMC1, PSMC2, PSMD10, PSMD5, PSMD6, PSMD9, PSME1, PSME2, PSME4, PTGS2, PTH, PTK2, PTN, PTPN22, PTPN23, PTPN6, PTPRC, PTPRJ, PUM2, PURA, PYGL, RAB3GAP2, RAB8A, RAC1, RAC2, RAC3, RACGAP1, RAD51, RAD51C, RAET1L, RAN, RARA, RBPJL, RECK, RELA, RELB, RFX6, RGCC, RGL2, RGMA, RGPD8, RHBDD3, RHO, RIGI, RIMS1, RING1, RINT1, RIPK2, RIPOR2, RNASE10, RNASE12, RNF125, RNF187, RNF31, RNF8, ROBO1, ROBO2, ROCK2, RORA, RPL27, RPLP1, RPS15, RPS19, RPS29, RPUSD2, RRP1B, RTF1, RUNX3, S100A4, SAXO6, SCARB1, SCFD1, SCN3A, SDC1, SDC4, SDHA, SDHAF3, SDHD, SEC14L2, SEC61A2, SELE, SEMA7A, SERPINB3, SERPINE1, SESN1, SETD2, SFN, SFRP1, SFRP4, SGSM1, SHANK2, SHANK3, SHARPIN, SHC2, SHLD2, SHTN1, SIPA1L3, SIRPA, SIRT2, SIX4, SLAIN2, SLAMF6, SLC22A5, SLC25A36, SLC26A2, SLC2A1, SLC2A2, SLC39A5, SLC7A11, SLC8B1, SLC9B1, SMAD1, SMG5, SMURF1, SNAPIN, SOCS5, SOCS7, SOD2, SPAG9, SPART, SPINK4, SPN, SPOCK1, SPP1, SPRED1, SPTBN2, SPTBN4, SRF, SRSF5, SSH1, SSTR2, STAB1, STAR, STAT1, STAT5B, STC2, STH, STK26, STK39, STK4, STRAP, STX1A, STXBP1, STXBP6, SUMO1, SYMPK, SYNDIG1, SYT12, SYT8, TADA2A, TAF7, TAS2R39, TAS2R41, TAT, TBK1, TBX6, TCF7L2, TCP1, TDRD5, TEAD3, TEK, TEKT2, TENT2, TERF1, TESPA1, TEX101, TFAP2A, TFRC, TGFB1, THBD, TIMM9, TIPARP, TLR3, TMEM107, TMEM201, TMEM38A, TNFAIP3, TNFRSF18, TNFRSF19, TNFSF11, TNIK, TNR, TOGARAM1, TOP2B, TP53, TP73, TPGS1, TPM1, TPR, TRADD, TRAF3, TRAF6, TRH, TRIM25, TRIM35, TRIM6, TRIM62, TRMT1L, TRPM4, TRPV2, TRPV4, TSPYL2, TTN, TUBB1, UBA6, UBAP2L, UBE2L3, UCP2, UFD1, UGDH, UGT1A8, UHMK1, ULBP3, UQCC2, USP21, VAMP3, VAV1, VIL1, VKORC1L1, VPREB3, VPS35, VPS36, VPS4B, VSTM2L, VTCN1, WDR18, WFIKKN2, WNT10B, WNT16, WNT3, WNT5A, YWHAH, ZC3H12A, ZFP36L1, ZFX, ZMPSTE24, ZMYND8, ZNF207, ZNF784, ZNHIT6
Column: bt-30-1-98-supple2.xlsx-GO_BP-Unnamed_144

Genes (870): ABCB11, ABCD1, ABL1, ABL2, ABRAXAS1, ACE, ACER2, ACKR1, ACOD1, ACOT1, ACSF2, ACSS2, ACVR1, ADAM2, ADAMTS12, ADAMTS16, ADAMTS9, ADCY6, ADGRF5, ADGRG1, ADORA2A, ADRA2B, AGAP2, AGO2, AGPAT4, AGRN, AGT, AGTR2, AIF1, AIMP2, AK2, AKR1C1, AKR1C3, AKT1, AKT2, ALKBH1, ALMS1, ALOX15, ALPL, AMACR, ANGPTL4, ANKRD53, ANO1, ANO6, ANXA3, AP2S1, APCDD1, APLNR, APOA1, APOC1, APOC2, APP, APPL2, AQP1, AQP3, ARC, ARG1, ARHGAP40, ARHGDIA, ARHGEF2, ARHGEF40, ARID5B, ARL13B, ASTN2, ATG16L2, ATP1A3, ATP2A1, ATP6V0E2, AURKA, BACE1, BANK1, BAX, BBS4, BCL2A1, BCL2L1, BCL3, BGLAP, BIRC2, BIRC6, BMP2, BMPER, BMPR2, BRD4, BUB1, C1QTNF3, C2, C2CD4B, CA7, CABP1, CACNA1H, CACNA2D1, CACNG4, CAD, CADPS2, CALCA, CALM1, CALR, CAMK2A, CAMP, CAMSAP3, CAPRIN1, CARMIL2, CASP1, CBFB, CCDC40, CCDC47, CCL14, CCL19, CCL21, CCL3, CCNB1, CCR2, CCR4, CCR6, CD180, CD1D, CD274, CD2AP, CD300LF, CD46, CD47, CD55, CD6, CD74, CDC14C, CDC20, CDC37L1, CDH22, CDHR2, CDK10, CDK5RAP2, CELF6, CEP152, CEP97, CHADL, CHCHD10, CHGA, CHMP1B, CHRNA7, CKS2, CLASP2, CLCN6, CLDN6, CLIP3, CLK2, CNOT11, CNOT8, CNR2, CNST, COL20A1, COL3A1, COL4A3, COL6A3, COMP, COX15, COX7A2, CPEB2, CPNE5, CPT1B, CPXM1, CREB1, CRYAB, CRYGD, CRYZL2P-SEC16B, CSF1, CSF3, CSGALNACT2, CSH1, CSK, CSNK1E, CSNK2A1, CTNNB1, CTNNBIP1, CTNS, CXCL1, CXXC1, CYB5R3, CYBA, CYC1, CYFIP1, CYP1B1, CYP27B1, CYP2A7, CYP2C9, CYP2D7, CYP2R1, CYRIB, DAB1, DACT2, DAPK3, DDX54, DERL2, DGKD, DHCR7, DHDH, DHX38, DHX9, DIAPH1, DIAPH2, DIO2, DKK1, DKKL1, DLG4, DMAC2L, DMRT3, DMRTA1, DNAAF1, DNAJB2, DNLZ, DNM2, DNMT1, DOCK1, DRD1, DRD2, DSCAM, DTNBP1, DUSP12, DUSP19, DUSP22, DUSP4, DYSF, ECD, EDEM1, EDEM2, EDN1, EFEMP2, EFNA3, EGR1, EHMT2, EIF2AK4, EIF2B1, EIF4A2, EIF4A3, ELOVL5, ELOVL6, ENPP2, ENPP3, EP300, EPHA4, EPHB1, ERCC1, EREG, ESR1, ETS1, EXOSC2, F2, F2RL1, FABP3, FABP4, FADD, FAF2, FAS, FASLG, FASN, FBP1, FBXO39, FBXO7, FCGR2B, FER, FERMT1, FFAR1, FFAR2, FGB, FGF1, FGF12, FGF13, FGF2, FGFR2, FHDC1, FHL1, FIS1, FKBP8, FLRT3, FLT1, FOXF1, FOXF2, FOXO1, FOXO3, FPGT, FPR2, FRG1, FUS, FXYD1, FYN, FZD6, GAA, GABPA, GABRQ, GAS6, GATA3, GATM, GBP1, GCGR, GCLC, GFRA2, GHRHR, GINS1, GINS2, GIPR, GJB4, GK, GMFG, GNAI2, GNAS, GNB1, GOLGA8G, GOLPH3L, GOT2, GPER1, GPLD1, GPR12, GPR18, GPR183, GPR35, GPR68, GRIA1, GRIK5, GRIN2B, GRK1, GSK3A, GSK3B, GSN, GSR, GSTO1, H3C1, H3C11, H3C14, H4C13, H4C3, HAAO, HBEGF, HCK, HEATR3, HEG1, HERC1, HERPUD2, HES1, HEY2, HHEX, HIF1A, HLA-F, HMX2, HOXA7, HOXB2, HOXD10, HOXD3, HRG, HSD17B2, HSPA1A, HSPA2, HTR1B, HTR2B, HTR2C, HTR5A, HYAL1, HYAL3, ICA1L, ICAM1, ID3, IDH1, IFIT2, IFT54, IFT80, IGF1, IGF2, IGFBP3, IGFBP4, IGFBP5, IKBKB, IL1B, IL21, IL31RA, IL36G, IL6, IL7, INAVA, INO80, INO80B, INPP5F, INPP5J, INS, INSR, INTS7, IPO5, IPO8, IQSEC2, IRAK1, IRF1, IRF8, ISG20, ISL1, ITCH, ITGA4, ITGA6, ITGB1BP1, ITGB6, ITIH3, JAK2, JAML, JMJD6, JTB, JUN, KANK1, KAT2A, KCNC4, KCNH2, KCNJ5, KCNK6, KCNMB4, KDM6A, KIRREL1, KITLG, KLF4, KLHL20, KMO, KRAS, KRT27, KRT33B, KRT36, KRT74, KRT77, KRTAP19-3, L3MBTL3, LAMP1, LAMTOR2, LARP4, LEP, LETM1, LGALS1, LHX1, LHX2, LILRA4, LIN7A, LMNA, LOC102724197, LPAR3, LPCAT2, LPCAT4, LRRC32, LRRK2, LTC4S, LYG2, LYPLAL1, MACROH2A1, MAFB, MAP2, MAP3K13, MAP3K20, MAP3K3, MAP3K5, MAP4K5, MAPK3, MARK2, MBNL1, MBTPS1, MCPH1, MECP2, MEGF10, MEGF11, MELTF, MEN1, MESD, MIF, MKI67, MLH3, MOS, MPP1, MPST, MRNIP, MRPL45, MRPS12, MRPS18C, MSX1, MTCL3, MTF2, MTNR1B, MUC1, MUC5AC, MUL1, MX1, MYH9, MYL1, MYLK, MYO19, MYO1C, MYOC, MYOCD, MYOG, NADK, NAGLU, NCBP1, NCOR1, NDFIP1, NDUFAF2, NDUFB8, NEDD4L, NEK7, NF1, NFIA, NFKBID, NFYC, NGDN, NIBAN1, NIPBL, NKX3-2, NLGN1, NLRP7, NOD2, NOG, NOS1, NOS2, NOTCH1, NOTCH2, NPAT, NPHS1, NPM1, NPPA, NPTN, NPY2R, NR1D1, NR1H2, NR1H4, NR2F1, NRAP, NRARP, NSMCE1, NSMCE3, NSUN4, NTN1, NUDT21, NUP107, NUP62, NUPR1, NUSAP1, NYAP1, ODC1, OGG1, OPHN1, OPRPN, OR1S2, OR2L2, ORM1, P2RX2, P2RX7, P4HTM, PAEP, PAK1, PANK1, PASK, PATL2, PAX2, PCDH11X, PCDHGB7, PCP2, PDCD10, PDE4A, PDGFRB, PDPK1, PDZD7, PEX7, PFKFB1, PFN1, PHB2, PHOX2B, PHPT1, PIK3CA, PIK3CB, PIK3R2, PIK3R4, PIK3R6, PIN1, PIP4K2A, PITPNB, PITX1, PIWIL1, PKD2, PKP1, PKP2, PLCG1, PLD2, PLEKHA1, PLK1, PLK3, PLSCR1, PMEPA1, POC1B, POFUT3, POLA2, POLB, POLE, POLG, POLR2D, POM121, PPA2, PPARG, PPAT, PPEF2, PPM1B, PPP1R11, PPP1R2C, PPP2R1A, PPP3CA, PPP5C, PRDM16, PRIMPOL, PRKAA1, PRKACA, PRKACG, PRKAG3, PRKDC, PRKN, PRMT2, PROX1, PSAP, PSG9, PSMA1, PSMA5, PSMB10, PSMB3, PSMB5, PSMB9, PSMC3, PSMD10, PSMD7, PSME2, PSME4, PSMF1, PTCD2, PTEN, PTK2B, PTMA, PTPN13, PTPRR, PUM1, PYCARD, PYGB, PYHIN1, QTRT1, RAB11A, RAB11FIP4, RAB11FIP5, RAB15, RAB21, RAB3C, RAB8B, RAC1, RAC3, RAD51B, RAD51C, RAF1, RAN, RANGRF, RAP1A, RARB, RARRES2, RBMX, RBP4, REST, RGN, RHEB, RHOBTB2, RHOJ, RHOT1, RIDA, RIF1, RIMBP3C, RIPK1, RNF13, RNF2, ROBO2, ROCK1, RORA, RORB, RPA2, RPH3AL, RPL35A, RPL5, RPLP2, RPS15A, RPS20, RPS6KA5, RPS6KB1, RRN3, RTN4, RUFY3, RYK, S1PR3, SAMSN1, SAR1B, SCFD1, SCN4A, SDCBP, SDHB, SEC24C, SELENON, SEMA3D, SEMA3E, SEMA6A, SENP1, SERAC1, SERPINB3, SETX, SFN, SFRP2, SFRP4, SGCA, SGK1, SH3BP4, SH3GL2, SIX4, SIX5, SKP2, SLC17A7, SLC1A1, SLC22A13, SLC25A23, SLC25A27, SLC26A6, SLC26A8, SLC2A2, SLC38A2, SLC4A4, SLC9A7, SLF2, SLIT2, SMAD2, SMAD3, SMC1A, SMC5, SMG7, SMTNL1, SNAI2, SNAP29, SNCA, SNRNP200, SNX1, SNX19, SNX33, SOCS2, SOX9, SPRED1, SPRN, SPTBN4, SRC, SRF, SSTR3, SSX2IP, STAT5B, STAT6, STK10, STK26, STK38, STRA6, STX3, STYX, SULT1A2, SUMO1, SUPT3H, SUPT6H, SYNGAP1, SYT1, SYT3, SYT7, SYVN1, SZT2, TAB3, TAF1, TAF1L, TAF5L, TAF7, TAF9, TAF9B, TAL1, TAS2R40, TAS2R43, TBX2, TBX21, TBX6, TDRKH, TEAD2, TEP1, TERF2, TET1, TET3, TFAP2B, TFAP2D, TFB1M, TFIP11, TGFA, TGFB1, TH, THBS1, THBS2, THOC1, TICAM1, TICRR, TIGAR, TIMM8B, TIPE1, TIRAP, TKFC, TLR4, TMEM18, TMEM64, TMEM65, TMOD1, TMPRSS6, TNF, TNFRSF11A, TNFRSF12A, TNFSF11, TNFSF4, TNIP2, TNKS, TNMD, TNRC6C, TOM1L2, TPH1, TPM1, TRAF6, TRIAP1, TRIB3, TRIM27, TRIM62, TRIM65, TRIM69, TSKS, TTK, TTN, TUBB, TWIST1, TYMS, UBL5, UBQLN1, UBR2, UBR5, UBXN2A, UBXN2B, UFM1, UGT1A7, ULBP2, ULK1, USP7, VAMP2, VAMP3, VAV2, VCPKMT, VDAC1, VEGFD, VHL, VPS11, WAS, WFIKKN1, WNT4, WNT5A, XCL1, XDH, XRN2, YBX3, YWHAZ, ZBTB7B, ZC3HAV1, ZDHHC7, ZEB2, ZFP36, ZFYVE19, ZNF703, ZNF8, ZP2, ZSWIM8
Column: bt-30-1-98-supple2.xlsx-GO_BP-Unnamed_145

Paper: PMC8724844 (part 61 of 138)
